Paper: PMC7147673
Source: Rummagene, which extracts columns of genes from supplementary tables. Genes are given as human symbols even where the study used another organism, and not in the table's order.

Column: pme-17-101.nxml-Table_1-Gene_transcript
Genes (5): HFE BRCA2 RET RYR1 KCNQ1
